Paper: PMC5928201 (part 2 of 4)
Gene lists read by software from the paper's tables and supplementary files (Rummagene). Names were converted to human gene symbols, whatever the organism studied; row order is not kept.

Column: Table_2.xlsx-Genes_Unique_lists-Unnamed_3
Caption: A subset of 1**2**  Click here for additional data file
Genes (523): ABHD18, ACVR1B, ADAMTS5, AHCY, AHNAK, AKAP5, ALDOC, ALPK3, ANGPT4, ANK3, ANKRD52, ANXA2, AOX1, AP2M1, APOL6, AQP1, ARFIP2, ARHGEF17, ARHGEF3, ARL14, ARL6IP1, ARMCX1, ARPC5, ARSG, ASPM, ATG14, ATP13A3, ATP6V1A, BBX, BCAN, BCAS4, BCL2L1, BCL2L2, BCL3, BEND4, BFSP2, BLOC1S6, BMP7, BRAP, BRD4, BRMS1L, BTG2, C11orf24, C17orf75, CACNA1C, CACNA2D4, CACNG4, CAD, CALML4, CALU, CAND1, CASP2, CASP9, CCDC39, CCDC88C, CCDC92, CCL22, CCND1, CCNI, CD300LB, CD46, CDC42, CDH3, CDK5R1, CDKN1A, CDV3, CEBPA, CELF1, CELF4, CELSR2, CEP85L, CERS2, CFAP20, CFH, CFL1, CHCT1, CHMP3, CHRNB2, CHTF18, CMPK1, CMTM4, CNN2, CNOT1, CNRIP1, COL1A1, COL5A3, COL8A1, CORO1C, COX6A1, COX7A2, COX7C, CPD, CPEB4, CPNE3, CPPED1, CPSF2, CRTAM, CSNK1D, CSPG4, CTTNBP2NL, CXCL11, CYFIP2, DAAM2, DACH1, DBI, DCAKD, DCLRE1A, DCUN1D1, DCUN1D4, DDIT4, DDX18, DDX5, DEF8, DELE1, DENND6A, DHX9, DLX3, DNAAF9, DNAJA2, DNAJB1, DNAL4, DPM2, DYNLT2B, E2F3, EDEM1, EEPD1, EFHD2, EGFL7, EGFR, EGLN2, EIF3I, EIF4A1, EIF4G3, ELAVL1, EMID1, ENO1, EP300, EPG5, EPHB4, EXOSC10, EYA1, FADS2, FAM117B, FAM120C, FAM168A, FAM199X, FBH1, FBL, FBN1, FBXL19, FBXO3, FCHSD2, FHIP2A, FOSL2, FOXC1, FOXL2, FRS2, FSCN1, FSTL1, FTL, FXR2, G3BP1, G3BP2, GABARAPL1, GANAB, GARNL3, GCH1, GDI2, GGA2, GLDN, GPR173, GPRC5A, GRIK3, GSTP1, H2AC20, H2AJ, HCN2, HCN4, HIC2, HNRNPA2B1, HNRNPH3, HS2ST1, HSP90AA1, HSPA13, HTR3A, HUNK, IBA57, ICMT, IFIT2, IFT70A, IGF1R, IMPA2, IP6K1, IQGAP1, ITGAV, ITPKB, ITPR3, JDP2, KANSL1, KAT8, KCNA1, KCNE4, KCNH2, KCNQ1, KCTD2, KDM3A, KDM7A, KHNYN, KIF3C, KLF6, KLHL42, KMT2D, KPNA6, KRT7, L3MBTL2, LANCL2, LARP1, LASP1, LATS1, LHFPL2, LHFPL6, LHX5, LOXL4, LPIN2, LRRC40, LRRC58, MACO1, MALRD1, MAP3K2, MAPK12, MARCHF9, MARCKS, MARF1, MBTD1, MC2R, MCCC1, MCL1, MCM6, MED12L, MED13, MFN2, MKI67, MLEC, MLLT10, MLXIP, MMD, MMP14, MMP24, MNAT1, MOB1A, MPZ, MRC2, MRPL55, MSN, MTMR4, MTPN, MYBBP1A, MYDGF, MYH10, MYL6, MYO18A, MYPN, N4BP2, NAGK, NAGS, NBEAL1, NBPF10, NBPF3, NCDN, NCOA3, NDRG1, NEBL, NECTIN2, NEK7, NFAM1, NGFR, NIPA1, NME4, NOL4L, NOXA1, NPTX2, NR2C2, NR3C1, NR4A2, NTRK3, NUDT16, NUP160, NUP205, ODC1, OLIG3, ONECUT2, OPA3, OSBPL9, OTUD3, PACS2, PACSIN1, PAN3, PARP1, PASK, PCBP2, PCDH10, PDCL, PDE1A, PDLIM5, PDXK, PEDS1-UBE2V1, PER2, PER3, PEX5L, PFAS, PHF3, PHTF2, PI4KB, PIGR, PIK3CD, PIK3R2, PIKFYVE, PIP4K2B, PITPNM2, PKM, PLD3, PLEKHA3, PLEKHG2, PLS3, PML, PNP, POLN, POU4F1, PPP1R12C, PPP3CB, PRDM1, PRDM16, PRELID1, PREX1, PRKAA2, PROSER3, PRPF8, PRRC2A, PRRT2, PRSS53, PRTG, PSMC4, PSMG1, PTBP2, PTMA, PTPRG, PTPRJ, PUDP, PUM2, PURB, PVR, PWP2, RAB27A, RAB34, RABL6, RAF1, RASSF4, RBBP6, RBCK1, RBM23, RBMX, RBMXL1, REV3L, RFFL, RFT1, RFX1, RGS3, RHBDL1, RHOQ, RIBC2, RIMS1, RMND5A, RNF103-CHMP3, RNF115, RNF168, RPL11, RPL19, RPL36, RSRP1, RTF2, RUFY3, SCAP, SCARA5, SCN2B, SEC14L5, SEC31A, SEC61B, SEC62, SENP1, SERINC1, SERPINH1, SESN2, SESN3, SFTPB, SFXN2, SGCD, SGMS2, SGPP1, SGTB, SH3PXD2B, SLC1A2, SLC25A12, SLC26A2, SLC30A5, SLC30A7, SLC38A2, SLC44A1, SLC4A1, SLC67A2, SLC6A6, SLC8A2, SLX4, SMIM14, SNAP25, SNX30, SNX33, SOX4, SP1, SPEN, SPTLC1, SPTLC2, SRCIN1, SRM, SRRM2, SSTR1, ST8SIA3, STX1A, STX6, SUMF2, SUMO1, SUPT16H, SURF2, SVOP, SYAP1, TAGLN2, TALDO1, TAOK1, TBC1D20, TBL1X, TEP1, TEX2, TFE3, TGFBR3, THBS2, THSD4, TIMM17A, TJP2, TLCD3A, TLE4, TLN2, TM7SF3, TM9SF3, TMEM109, TMEM121B, TMEM128, TMEM138, TMEM170B, TMEM213, TMEM260, TMEM59, TMEM86A, TMOD3, TMTC3, TNFRSF10B, TNFRSF11A, TNPO1, TNRC6B, TOB2, TOP3A, TPM1, TPM3, TRAM2, TRAPPC1, TRIM65, TRIM71, TSPAN18, TTBK1, TTC3, TTLL5, TTYH2, TTYH3, TUBB1, TULP4, TXLNA, TXNRD3, UBA2, UBFD1, UBXN7, UCP2, UGCG, UGT2B10, USP6, USPL1, VAPB, VAT1, VEGFA, VGLL4, VKORC1, WASF2, WDR33, XPO4, YES1, YPEL2, YPEL3, YWHAQ, YWHAZ, ZBTB37, ZBTB39, ZBTB4, ZDHHC5, ZDHHC6, ZFP28, ZKSCAN1, ZMAT4, ZNF212, ZNF24, ZNF260, ZNF267, ZNF280C, ZNF512B, ZNF562, ZNF662, ZNF81

Column: Table_2.xlsx-Genes_Unique_lists-Unnamed_5
Caption: A subset of 1**2**  Click here for additional data file
Genes (259): AKT1, ALPK3, ANGPT4, ANKRD52, AOX1, AQP1, ARFIP2, ARL14, ASPM, ATG14, ATP13A3, BCL2L2, BEND4, BMP7, C11orf24, CACNA2D4, CACNG4, CALM1, CCDC39, CCDC88C, CCL22, CCN2, CCNI, CCT6A, CD300LB, CDC42, CDH3, CDK13, CDK5R1, CDV3, CEBPA, CELF1, CELF4, CEP85L, CHCT1, CHMP3, CHRNB2, CMPK1, CMTM4, CNN2, COL5A3, COX6A1, COX7A2, CPD, CPEB4, CPNE3, CRTAM, CSNK1D, CSPG4, CXCL11, CXCR4, DAAM2, DCAKD, DCLRE1A, DDX18, DDX3X, DDX5, DELE1, DLX3, DNAJB1, DNAL4, EDEM1, EGFR, EIF4A1, EIF4EBP1, ELAVL1, EMID1, EP300, EPG5, ERG, EYA1, FAIM, FAM117B, FBXL19, FGFR1, FHIP2A, FOSL2, FOXC1, FOXL2, FSCN1, FTL, G3BP2, GABARAPL1, GARNL3, GDI2, GGA2, GLDN, GLI1, GPR173, GRIK3, H2AC20, H2AJ, HCN2, HCN4, HLA-B, HS2ST1, HSPA13, HUNK, IFIT2, IFT70A, IGF1R, ITPKB, JDP2, KCNA1, KCNE4, KCNH2, KCTD2, KDM7A, KHNYN, KIF3C, KPNA6, LANCL2, LASP1, LHFPL2, LHFPL6, LOXL4, LPIN2, LRRC58, MAP3K2, MARCHF9, MARF1, MC2R, MCL1, MED12L, MET, MLXIP, MMP14, MMP24, MMP9, MPZ, MRC2, MTPN, MYPN, NAGS, NCOA3, NDRG1, NEBL, NGFR, NIPA1, NPTX2, NTRK3, ODC1, OLIG3, ONECUT2, PACSIN1, PARP1, PDE1A, PDXK, PEX5L, PFAS, PI4KB, PIK3CD, PIKFYVE, PIP4K2B, PITX3, PKM, PLD3, PML, POU4F1, PPP1CC, PPP1R12C, PRDM16, PREX1, PROSER3, PTBP2, PTMA, PTPRG, PTPRH, PTPRK, PURB, RACK1, RB1CC1, RBMX, RBMXL1, RHOA, RHOQ, RIMS1, RMND5A, RNF103-CHMP3, RNF168, RPL36, RPL8, RSRP1, RTF2, SCARA5, SCN2B, SEC14L5, SEC31A, SERPINH1, SESN3, SGCD, SGPP1, SGTB, SH3PXD2B, SLC1A2, SLC26A2, SLC30A7, SLC4A1, SLC6A6, SLC8A2, SOX4, SP1, SRM, SRPK1, SSTR1, ST8SIA3, STK3, STX6, SUPT16H, SVOP, SYAP1, TAGLN2, TBL1X, TFE3, TGFBR3, THSD4, TIMM17A, TLCD3A, TM9SF3, TMEM121B, TMEM128, TMEM170B, TMEM213, TMEM260, TMEM86A, TMOD3, TNFRSF10B, TNRC6B, TOP3A, TRAM2, TRAPPC1, TRIM71, TSN, TTBK1, TTYH3, TXLNA, TXNRD3, UBE2L3, UBFD1, USP6, VAPB, VAT1, WASF2, WDR26, WDR33, XPO4, YES1, YPEL2, ZBTB37, ZC3HAV1L, ZFP28, ZMAT4, ZNF212, ZNF217, ZNF260, ZNF280C, ZNF662, ZNF791, ZNF81

Column: Table_2.xlsx-Genes_Unique_lists-Unnamed_7
Caption: A subset of 1**2**  Click here for additional data file
Genes (401): ABCC6, ACOT7, ACTL6A, ADAR, ADCY1, ADPGK, AFF2, ALPI, AMOTL2, ANK1, ANKH, ANKRD34B, ANKRD50, ANO1, ANP32B, ANP32E, ANXA4, AP1S1, ARCN1, ARHGEF18, ARPP19, ARRDC3, ASF1B, ASXL2, ATP5F1E, ATP6V1A, ATP6V1C1, ATRNL1, BACH2, BAG4, BCL2, BCL2L2, BCLAF3, BDNF, BRCA1, BRCA2, BRIP1, BRWD1, BSCL2, BSN, BUB1B, C2CD5, C2orf69, C3orf70, C5orf22, C6orf120, C8A, CAD, CALM2, CAP1, CAPRIN1, CAVIN2, CCDC149, CCL2, CCND1, CCND2, CD164, CD2AP, CD93, CDC25C, CDC50A, CDC7, CDCA8, CDK4, CEBPZ, CENPF, CENPU, CEP44, CERS2, CHEK1, CHM, CHML, CHST11, CHSY1, CLTC, CNTNAP2, CREB3L2, CREBL2, CRISPLD1, CRK, CRX, CSMD1, CXCR2, DAP, DCLK3, DCLRE1B, DCP2, DDX19B, DEK, DHX15, DIMT1, DLG4, DRP2, DTL, EAF1, EDN1, EFNB2, EGFR, EIF1AX, EMP1, ENKUR, EPB41L4B, EPHB1, ESR1, ETS1, FAF2, FAIM, FAM107B, FAM20B, FAM216B, FBXL14, FGD4, FGD6, FN1, FNDC3A, FNDC3B, FOSB, FRAS1, FRS2, FSTL1, FUBP1, FUBP3, FYB1, FZD4, G2E3, G6PD, GABRP, GALNT15, GCH1, GCSAML, GDF6, GJA1, GLCCI1, GMNN, GNA12, GNE, GNPTAB, GOLGA7, GPD2, H3-3B, H3-5, HACD3, HACE1, HDAC4, HHLA2, HNRNPA1, HNRNPU, HOOK1, HOXB9, HPS4, HSP90B1, IER5, IFT52, IGF1R, IGFBP5, IPO9, ITK, ITPR3, ITPRIP, JARID2, JCAD, JMY, KCNJ2, KDSR, KHNYN, KIF2A, KLF13, KLF4, KLHL42, KRAS, LAMC3, LASP1, LGI2, LIG1, LIN7C, LIX1, LMAN1, LMNB1, LRATD1, LRCH2, LRP1, LRRC59, LRRK1, MAP3K1, MAPK1, MARCKS, MATR3, MDC1, MEA1, MEOX2, MERTK, MET, MEX3C, MGAT4A, MGAT5, MIMS2, MKI67, MMD, MMP8, MNT, MOB3B, MPP7, MRPS27, MXD1, MYBL2, MYEF2, NANP, NBEA, NCBP1, NDFIP1, NDFIP2, NELFCD, NETO2, NEUROD1, NEXMIF, NFAT5, NGFR, NICN1, NINJ1, NLN, NOTCH2, NOTCH3, NR1H3, NRP1, NT5C1B, NT5C1B-RDH14, NUCKS1, NUDT21, NUP50, NXT2, OAT, OLFML2A, ONECUT2, OSBPL7, OSTF1, OTUB2, PAFAH1B1, PARM1, PARP11, PAX3, PFKFB2, PGD, PGM2, PGM5, PHF6, PI15, PICALM, PIR, PKMYT1, PLAGL2, PLEK, PLEKHH2, PLK4, PLPPR4, PLXNA4, POFUT1, POGK, POLQ, POLR2K, PPM1H, PPP2R1B, PSMA7, PTBP1, PTMA, PTPN1, PURB, PXDN, QSER1, RAB22A, RAB3B, RAB5C, RAB8B, RBBP8, RBBP9, RFC3, RFLNB, RGP1, RGS7, RIMOC1, RIMS4, RNF138, RNF141, RNF38, RPA1, RSBN1, RTKN2, RUMY2, S100PBP, SALL2, SDC2, SEC62, SEC63, SERP1, SFRP1, SFRP2, SGCD, SH3GL1, SH3GL3, SH3PXD2B, SHANK2, SLC16A2, SLC1A2, SLC22A15, SLC25A53, SLC35A3, SLC35B4, SLC35F1, SLC39A9, SLC46A3, SLC5A3, SLC6A15, SLC7A11, SLCO3A1, SMARCB1, SMARCC1, SMC4, SMKR1, SNAI2, SNED1, SNTB2, SNX30, SOWAHC, SOX9, SPEG, SPRED1, SPTLC3, SRRM4, SRSF9, SRXN1, STAMBP, STARD7, STC2, STUM, STX12, STX6, SULT1B1, SYNCRIP, SYNJ2, TAC1, TACC3, TAGLN2, TBC1D5, TBX18, TDG, TDP1, TECPR2, TFAM, TFCP2L1, TFPI, TGFBR1, TGFBR3, TGM3, TIMP3, TKT, TM4SF1, TMEM132D, TMEM47, TMOD2, TMSB4X, TNKS2, TNS3, TOPBP1, TOX4, TPM4, TPPP, TRANK1, TRIM25, TSPAN1, TSPYL4, TTR, TWF1, UBE4A, UBR5, UBXN2B, UNC119B, UST, UTRN, VAMP2, VAMP4, VASP, VSTM5, VTI1A, WBP2, WEE1, YPEL2, ZBED3, ZC3H6, ZCCHC3, ZFP36L1, ZIC4, ZNF148, ZNF180, ZNF185, ZNF215, ZNF236, ZNF24, ZNF264, ZNF280C, ZNF547, ZNF79, ZNF827

Column: Table_2.xlsx-Genes_Unique_lists-Unnamed_9
Caption: A subset of 1**2**  Click here for additional data file
Genes (43): APOBEC3F, ARHGAP12, ASAP3, AXIN2, BKGD, CDKN1A, CELF1, CPEB2, DGKG, E2F7, EIF2AK4, EIF4A2, FGD4, GXYLT1, H2AC7, H3C2, INIP, IQGAP2, LIN54, MAPK10, MDM2, NIPA1, NLN, NRIP1, PAQR5, PPP6C, RAB5C, RPS4Y1, SEC62, SIKE1, SKI, SLC7A11, SOCS6, SSRP1, SUGT1, TMT1A, TUBB2A, UBE2V2, UBN2, UTP18, WWC2, YTHDF1, ZNF844

Column: Table_3.xlsx-Predicted-miRWalk-Unnamed_1
Caption: using both predicted and validated targets (Supplementary Table 2 for up-regulated and Supplementary Table **3**)  Click here for additional data file
Genes (88): ABLIM3, AKAP6, ANTXR1, ANTXR2, ATXN10, ATXN7, BAZ2A, BBLN, CAPN6, CDC73, CDR2L, CIPC, CMTM4, CNOT6L, COL4A4, CYP8B1, DCAF7, DENND5B, EFCAB14, EPM2A, EVC, FAM117B, FGD6, FOSL1, FZD3, GARRE1, GRIK3, GTPBP2, HLA-DOA, HPCAL4, HYAL3, IGF2BP1, IKZF4, ITGA5, KHNYN, KLF15, LRRC55, MED13, MTMR9, MXD4, NANP, NECTIN1, NID1, NIPSNAP1, NLGN2, PAFAH1B1, PAPPA, PARP14, PKN2, PLAG1, PLP2, POU4F1, POU4F2, PPP3R2, PRKAB2, PRR30, RDH12, REM1, RNF169, RNF40, RRAGD, SEPTIN3, SERPINB9, SERPINE2, SH3BP5L, SIM2, SLC38A12, SLC5A3, STAT5B, STK35, SV2A, TEC, TFCP2L1, TMED10, TNNI1, TP53INP2, TPD52L3, TPP1, TRIM62, TRPC5, TSPAN2, TTC9, TUSC2, UPP2, USP45, VAMP8, VAT1L, ZNF705D

Column: Table_3.xlsx-Predicted-miRWalk-Unnamed_2
Caption: using both predicted and validated targets (Supplementary Table 2 for up-regulated and Supplementary Table **3**)  Click here for additional data file
Genes (157): ABCB8, ABCG2, ABTB2, ADAMTSL1, ADCY1, AFF2, AHCYL2, ALX4, ANPEP, AOC3, AP3S2, AQP1, ARHGAP1, ARHGAP19, ARHGAP31, ARL4C, ARVCF, ASB1, ASPNAT, ATXN1, BCL2L2, BMP1, CACTIN, CALHM2, CDT1, CES3, CHAC1, CHRD, CHST3, CLEC18B, CPNE9, CRY2, CSPG4, CXCL12, DCAF7, DDB2, DELE1, DNAAF10, DNAJB12, DTX4, DUSP8, ELAVL1, EMP2, EMX1, EN2, EPG5, FAIM2, FOXO4, GLP1R, GNG7, GRM2, GRM4, H2AJ, H2AX, HCN4, HIRA, HS6ST1, IBA57, IGF1R, IGFBP5, IPO9, IRF4, ITGA5, JMJD6, KCNK5, KLHDC7A, LDLRAD2, LETM1, LIF, LIMK1, LONRF2, LSM10, LSM14B, MEGF9, MICALL1, MLXIP, MMGT1, MMP24, MTURN, MYBL2, N4BP3, NALF2, NCS1, NEURL1, NEUROD4, NFAM1, NHSL3, NPTXR, NTSR1, OGFOD2, OLFML2A, OPA3, OPHN1, PACSIN1, PADI1, PAPPA, PEX12, PHETA2, PHOX2A, PIM1, PLEKHM1, PLEKHO2, PLXNA4, PODNL1, PREX1, PRIMA1, PSKH1, PSMD9, PTPN11, PVR, RAB11FIP4, RAB6B, RBFOX3, RIMS3, RTL5, SBK1, SCN2B, SEC14L5, SEPTIN3, SETD7, SH3PXD2B, SLC36A1, SLC38A2, SLC39A5, SLC48A1, SLC9A1, SLC9A5, SLCO2A1, SLX4, SNX30, SOX11, STARD7, STAT5B, STK40, STRIP1, STUM, STX6, SUSD6, SYPL2, TANGO6, TBC1D13, TECPR2, TIMP3, TRAK2, TREML2, TTC7A, TXLNA, UBE2Z, UBL4A, USF3, USP24, VASH1, ZBTB4, ZC3H7B, ZCCHC24, ZNF280B, ZNF609

Column: Table_3.xlsx-Predicted-miRWalk-Unnamed_3
Caption: using both predicted and validated targets (Supplementary Table 2 for up-regulated and Supplementary Table **3**)  Click here for additional data file
Genes (162): AAR2, ABCG4, ADAMTS10, ADCY1, ADGRB1, ALX4, ANKRD52, ANTXR1, AQP1, ARHGAP1, ARHGEF17, ATP9A, C1orf21, C1orf226, CABP7, CACNB1, CADM3, CBX2, CDCP2, CDR2L, CEND1, CFTR, CHD5, CHST10, COLGALT1, COXFA4L2, CRIM1, CYGB, CYTH4, DAGLA, DCAF7, DDA1, DES, DESI1, DNAJB1, DNAL4, DPF2, EFNA3, EHD1, ELFN2, EPHA10, EPHA8, EPN3, ERF, EVI5, EZH1, FADS6, FAM168B, FAM222A, FANCA, FBRS, FBXO41, FZD4, FZD5, GABRA4, GDE1, GDF11, GJB4, GRAMD2A, GTPBP1, HDAC2, ICMT, IGF2BP1, IKZF4, ITPKB, JPH2, KAT2A, KCNA7, KCNE5, KCNK5, KDM6B, KHNYN, KLF7, KLHDC7A, KPNA6, LBH, LDLRAD2, LIF, LZTR1, MDGA1, MED20, MEF2D, MLEC, MMP14, MMP25, MNT, MYRIP, NACC1, NCS1, NECTIN1, NEURL1, NFAM1, NPTX1, NRIP3, NTN1, NTSR1, NUAK1, OAZ2, OTUB2, OTUD7B, PAIP2B, PER1, PFKFB2, PGF, PI4K2A, PIGR, PIK3CD, PITPNA, PLA2G15, PLPP7, PPP1R16B, PPP6R1, RAB1B, RAB7A, RANBP17, RBFOX3, RBM15B, RIMS3, RPL13A, RS1, RTL10, SAPCD2, SLC17A7, SLC1A2, SLC25A42, SLC6A6, SNTB2, SPSB1, SREBF2, SRF, ST8SIA2, STUM, STX1B, SV2A, SYNGR1, TAF5L, TANGO2, TCTA, TGFBR1, TMEM120B, TMEM208, TMEM25, TMEM63C, TRARG1, TRNP1, TRPM2, TSPOAP1, TTC38, TTLL12, TTYH3, UBFD1, UBL4A, VANGL1, VAV1, VPS37D, WASF2, ZBTB39, ZCCHC24, ZER1, ZFP3, ZNF319, ZNF609

Column: Table_3.xlsx-Predicted-miRWalk-Unnamed_4
Caption: using both predicted and validated targets (Supplementary Table 2 for up-regulated and Supplementary Table **3**)  Click here for additional data file
Genes (180): ABCG4, ADGRA2, ADGRB2, ADGRG3, ALDH1L1, ANKRD52, APC2, ARHGAP39, ATP1B2, BAP1, BCL2, BPNT2, BRSK1, BSN, BTG2, CABP7, CACNB1, CADM4, CBX7, CCDC88B, CDC42BPB, CEBPA, CELSR3, CFL1, CHD4, CHMP7, CHPF, CHRNB2, CHST3, CMTM4, CNTN2, COL1A1, CRTC2, CRY2, CTDSP1, DCAF5, DCAF8, DHCR24, DIRAS1, DIRAS2, DLG4, DLST, DNAJB12, DOK6, DTX4, E2F1, EFNB2, EFNB3, ELFN2, ELL, EMP1, FAIM2, FBXL19, FBXO41, FCHSD1, FEM1A, FZD5, GATAD2B, GBF1, GLI1, GPD1, GPT2, GRIK3, HNRNPUL2, IGDCC3, IGF1R, IGF2BP1, IL13, IL17REL, ITPR2, JCAD, JMJD8, KCTD2, KDM5C, KLHDC7A, KLHL21, LGALSL, LIMD2, LPAR2, LSMEM2, MAP3K10, MDGA1, MEF2D, MFSD6, MMP11, MMP14, MRPL49, MXD1, MXRA8, NACC1, NEURL1, NFAM1, NFE2L1, NGFR, NHLRC4, NLGN2, NTNG2, NUAK1, NUDT21, NUFIP2, OLFML2A, OPHN1, PADI1, PAQR7, PARN, PAX2, PDAP1, PDE1B, PEBP1, PGAP6, PI4K2A, PIM2, PIP4K2C, PKDCC, PLXNA2, PLXNA4, POU3F2, PPP2R5B, PRIMA1, PYGO2, RAD9A, RAP2B, RASL10B, RBM15B, RHO, RNF43, RPS6KB2, SCARA5, SEMA4F, SIX5, SLC25A11, SLC38A12, SLC5A3, SLC6A6, SLIT1, SMARCC1, SOCS3, SRCIN1, SRL, SSC4D, STC2, STUM, STX3, SUSD6, SV2B, SYNGR1, SZT2, TATDN2, TBL1X, TBXA2R, TGFBR3, TMEM115, TMEM132E, TMEM222, TMEM63C, TMIE, TNFSF4, TP53INP2, TRERF1, TSPAN1, TSPAN9, TTC7A, UBALD2, USP7, VANGL1, VANGL2, VSIR, VSTM2L, WASF2, WDFY1, XKR7, ZC3H7B, ZCCHC24, ZFAND3, ZFP36L2, ZNF282, ZNF324, ZNF445, ZNF513, ZNF664

Column: Table_3.xlsx-Predicted-miRWalk-Unnamed_5
Caption: using both predicted and validated targets (Supplementary Table 2 for up-regulated and Supplementary Table **3**)  Click here for additional data file
Genes (234): ABCF2, ADAM19, ALPK3, ANKRD52, ARHGAP35, ARL4C, ARSB, ARVCF, ASB1, ASPNAT, ATAD3A, BAP1, BARX2, BAZ2A, BBS4, BGN, BPNT2, BSN, CACHD1, CACNB1, CACNB3, CADM3, CALM3, CAMK2N2, CCND2, CELSR1, CHST3, CSRNP1, CXCL14, CYBB, CYTH4, DCAF15, DCAF7, DDB1, DIP2B, DIRAS1, DIS3L2, DNAJB12, DOK4, DPF2, DPYSL5, E2F1, E2F2, EFNB1, ELOA, ENG, EPN3, ERF, ESS2, FAM43B, FAM50A, FMOD, FNBP1L, FNDC4, FOSB, FZD3, GDI1, GNAZ, GRIK3, HCN2, HCN4, HDGFL1, HEMK1, HIVEP3, HRH3, HS1BP3, HS6ST1, ITPKB, JPH1, KCNK4, KIF6, KRT82, LDLRAD2, LEMD2, LIMD2, LSMEM2, MAMDC4, MARCKSL1, MARK4, MDGA1, MED22, MMP14, MMP2, MN1, MSI1, MTURN, MXD4, MYO5A, MYOD1, NAGA, NCS1, NECTIN1, NFAM1, NOTCH3, NPTX1, NRIP3, NXF1, ONECUT2, OSBP, OTX1, PACSIN1, PARP14, PDGFRB, PDXK, PER2, PFAS, PFDN1, PGAP3, PGAP6, PGF, PGPEP1, PHETA2, PHF2, PHKA1, PI4K2A, PIGQ, PIK3R3, PLPPR2, PLXDC1, PLXNA2, PLXNA4, PNPLA5, PPM1F, PPP1R16B, PPP1R3D, PPP2R5B, PRKAB1, PRKCG, PRSS38, PTGFRN, PTPN1, PTPN18, PURB, PVALB, RAB11FIP4, RAB34, RAB3B, RAB3D, RAB7A, RAPGEFL1, RASL10B, RBM15B, RFLNB, RGMA, RGS16, RTL5, S100A10, SBK1, SCN1B, SCN2B, SCRT2, SEPTIN3, SH3BP5L, SH3GL1, SH3PXD2B, SLC27A4, SLC36A1, SLC38A12, SLC6A8, SLC7A1, SLC9A1, SLIT1, SNAI1, SORCS2, SOX1, SOX10, SOX11, SOX12, SOX9, SP1, SPOCK1, SPRYD3, SPSB4, SRCIN1, SRF, SRSF6, ST8SIA2, ST8SIA3, STAC2, STX12, STX1B, STX3, SUFU, SUSD6, SUV39H1, SV2A, SVEP1, SYNGR1, SYP, TAL1, TBC1D20, TBC1D25, TBL1X, TBX2, TEF, TFE3, THRA, THSD4, TIMP2, TIMP3, TMEM109, TMEM63C, TNFRSF1B, TOR1A, TOR4A, TP53INP2, TP73, TRAM2, TRIO, TSPAN9, TTL, TXLNA, TYRO3, UBASH3B, UBE2O, UBL4B, UNC119B, UNC13D, VASH1, VAT1, WFDC12, WNT7B, XPC, ZCCHC24, ZER1, ZFAND3, ZFHX3, ZIC1, ZIC4, ZNF445, ZNF592, ZNF609, ZNF827, ZNRF1

Column: Table_3.xlsx-Predicted-miRWalk-Unnamed_6
Caption: using both predicted and validated targets (Supplementary Table 2 for up-regulated and Supplementary Table **3**)  Click here for additional data file
Genes (77): ACADSB, ANKRD52, AQP11, ARMC8, ATXN1, C14orf119, C1orf21, CAMK2N1, CELF2, CREB3L2, CREBL2, CRKL, CTDSPL2, CYB5R4, EMP2, EPHA3, FCHO2, FGD6, FMR1, FOXO1, GRHL2, HLF, IKZF1, KLF13, LMTK2, LTBP2, MFHAS1, MIB1, MIER3, MKI67, MTMR9, MYO5A, NEGR1, NFE2L1, NUDT11, PCGF5, PIM1, PLXNA4, PSD, PTPN12, RAB11FIP4, RAB6B, RASSF3, RBAK, RBSN, RCOR1, RETREG2, RIT1, ROBO2, RTL10, SERPINE1, SHE, SLC12A5, SLC16A2, SLC1A2, SLC35D4, SLC41A1, SLC5A3, SNRPD1, SNX29, SOX4, SPRED1, SRF, STK35, SUV39H1, TANC1, TBX2, TMEM170B, TMOD1, TPM3, TSPYL6, TXLNG, UBASH3B, VANGL1, VTI1A, ZNF367, ZNF510

Column: Table_3.xlsx-Predicted-miRWalk-Unnamed_7
Caption: using both predicted and validated targets (Supplementary Table 2 for up-regulated and Supplementary Table **3**)  Click here for additional data file
Genes (127): AGPAT4, ANKRD52, AP3S2, ASXL1, B4GALT1, BACH2, BAP1, BCL2, C3orf18, CCM2L, CCND1, CD248, CDHR3, CHD6, CHL1, CHMP7, CNNM4, CTDNEP1, DCAF7, DHX35, DMRT2, DUS2, EFNA5, ELFN2, FADS1, FCHSD1, FZD4, GALNT17, GATAD2B, GOLGA3, GUCD1, HPCAL4, IER2, IKZF4, IPO9, JMJD7-PLA2G4B, KCNK1, KCNK5, KCTD15, KLF13, LAMTOR1, LAPTM5, LDLRAD2, LIF, LPIN2, LPIN3, MDFI, MDGA1, MEGF9, MICALL1, MMP24, MTR, NACC1, NCF4, NEBL, NFE2L1, ODF2, OLFML2A, P2RX1, PAIP2B, PDCL, PGAP3, PGM2L1, PHF12, PIK3R3, PITPNA, PLA2G2F, PLXNA2, PLXNA4, POFUT2, PRADC1, PRKCA, PTGDR2, PTPN1, PURB, RAB11FIP4, RAB35, RAC3, RASL10B, RDH10, RHBDL3, RIMS3, RIPPLY1, RTL8B, RTP1, S100A7A, SAP30BP, SBK1, SEC14L5, SEMA5A, SERP1, SESN2, SFRP5, SGCD, SH2D4A, SLC16A2, SLC1A2, SLC5A3, SLC6A17, SLC6A6, SLC7A1, SMO, SNX29, SOHLH1, SOX12, SSR3, SUFU, TBC1D20, TBC1D22B, TBL1X, TEAD1, TEF, TFCP2L1, TGFBR1, TMEM109, TMEM121B, TNS3, TRAF1, TRIB3, TTLL4, TULP1, UBE3C, UNC119B, UTP15, VAMP3, ZNF449, ZNF592

Column: Table_3.xlsx-Predicted-miRWalk-Unnamed_8
Caption: using both predicted and validated targets (Supplementary Table 2 for up-regulated and Supplementary Table **3**)  Click here for additional data file
Genes (7): ADAMTS10, CERS1, FRAT1, NCS1, PITPNA, RPS19BP1, SCRT2

Column: Table_3.xlsx-Validated-Tarbase_miRWalk-Unnamed_1
Caption: using both predicted and validated targets (Supplementary Table 2 for up-regulated and Supplementary Table **3**)  Click here for additional data file
Genes (465): AARS1, ABHD2, ABHD6, ACTMAP, ACTN4, ACVR2B, ADGRV1, AFAP1, AGL, AGPAT3, AIRIM, ALDOA, ANKRD40, ANKRD52, ANO6, ARF1, ARFGAP2, ARHGAP35, ARID1A, ARPC1A, ARRDC4, ASCC3, ASF1B, ATAT1, ATG9A, ATOSA, AUTS2, BAZ2A, BCOR, BMPER, BOP1, BRD2, BSCL2, BTF3, C11orf68, C6orf120, C6orf62, CA8, CAMK2D, CANX, CAPNS1, CC2D2A, CCDC184, CCND2, CCNK, CCSER2, CCT4, CCT6A, CD200R1, CDC25B, CDC27, CDK16, CDKN1A, CDKN2A, CHCHD6, CHRM3, CHTF8, CHTOP, CLTA, CNEP1R1, COG7, COX6B1, CRTAP, CSF1, CSRP1, CTNNA1, CTPS1, CTSK, CTTN, CXADR, CXCL8, CYB5D1, CYP1A1, DAB2, DCAF8, DDX17, DDX27, DGKE, DHRS11, DICER1, DNAJC8, DOCK1, DONSON, DSEL, DUS2, DYNC1H1, DYRK1B, E2F4, EBF3, EDC3, EDF1, EEF1A1, EEF1D, EEF2, EEIG1, EGLN1, EIF4ENIF1, EIF5A, ELP1, EME2, EMSY, EPRS1, ERCC1, ERCC6, ERO1A, ETV6, EZH2, FAM120A, FAM20B, FAM219B, FAT1, FAT3, FBXL16, FGFR1, FKBP14, FKBP15, FN1, FOSL1, FOXO3, FZR1, GADD45B, GAN, GAPDH, GATAD2B, GBA2, GGPS1, GLUL, GOLGA2, GOLGA4, GOSR2, GPI, GPR157, GRHL1, GRINA, GRPEL1, H2BC17, H2BC18, H2BC21, H2BC5, HAND1, HECTD4, HES1, HEXIM1, HIC2, HIF1AN, HILPDA, HIPK2, HLA-A, HLA-E, HMGA1, HNRNPF, HNRNPUL1, HOXA6, HP1BP3, HSP90AB1, HSPA1A, HSPA1B, ICAM1, ICE1, IGF1R, IGF2BP1, IL20RB, IRF1, ISG20L2, ITCH, ITSN1, KAT6A, KCNH1, KCTD21, KDM2A, KDM5B, KIF3B, KIFBP, KLHL23, KMT2A, KMT2D, KPNB1, LACTB2, LCA5, LENG8, LGALS1, LGALS3BP, LMNA, LMO4, LONP1, LRP3, LRRC40, LSAMP, LTAP1, LTBP1, LYPLA2, LZTS2, MACF1, MAK16, MAP1S, MAPK7, MAPK8IP2, MARK2, MAT2A, MAZ, MBNL1, MCM10, MCM4, MDM2, MED13, MED21, MEF2D, MIDN, MIEF1, MLEC, MLF2, MLH3, MPP2, MRPS35, MSL2, MSRB1, MT-ATP6, MT-CO2, MT-CO3, MT-ND2, MT-ND4, MT-ND5, MT2A, MTA3, MTCL2, MYO19, NAA11, NAA30, NARS1, NAT14, NDE1, NDRG1, NDST1, NDUFA5, NECTIN4, NFE2L2, NISCH, NME4, NOB1, NOCT, NOLC1, NOM1, NONO, NOP2, NPM1, NPTX1, NSD1, NSMF, NUDC, NUP210, NXPE1, OIT3, OSBPL9, PABPN1, PBX1, PBXIP1, PCGF2, PELI1, PHC3, PHGDH, PIK3R2, PIP4P1, PITPNM2, PKM, PLAA, PLAGL2, PLAT, PLCXD1, PLEC, POGK, POLD2, POLG, POLR1G, POSTN, POU2F1, POU2F2, PPP1R12C, PPP1R1A, PPRC1, PRDM4, PRKDC, PRPF8, PRRC2A, PRRC2B, PRRT3, PSAP, PSPH, PTMA, PTMS, PTP4A1, PTP4A2, PTTG1IP, PUM1, PYGO1, QKI, RAB14, RABGAP1L, RACK1, RAD23B, RAD54L2, RAPGEFL1, RBM20, RCSD1, RETREG3, RICTOR, RNF6, RPAP1, RPF1, RPL15, RPL27A, RPL8, RPLP1, RPP14, RPRD2, RPUSD3, RTL10, RUFY3, RUNX1, RUVBL1, SACM1L, SATB1, SBF1, SCN1B, SDHB, SEC24B, SEC24D, SEC63, SEMA6D, SENP1, SENP3, SEPTIN7, SERPINB2, SERPINB9, SERTAD2, SET, SETDB1, SETDB2, SF3B4, SGCB, SH3GL1, SH3RF1, SHROOM2, SHROOM4, SIAH2, SIX4, SKA3, SLC10A7, SLC22A4, SLC22A6, SLC25A1, SLC30A10, SLC39A9, SLC6A9, SLC7A5, SMARCAL1, SMARCD1, SMC4, SNRPC, SNRPD2, SNX1, SNX29, SOX4, SOX9, SPATA2, SPATS2, SPI1, SPINDOC, SPTAN1, SRCAP, SSPN, SSTR2, STEAP3, SUPT16H, TANGO6, TBC1D20, TBX15, TCERG1, TCOF1, TENT5C, TFAP2A, TLE3, TMBIM6, TMEM131, TMEM233, TMEM63B, TMX2, TNRC6B, TOMM22, TP53INP1, TPGS2, TPP1, TRIB2, TRIM65, TRIOBP, TRMO, TSC2, TSKU, TTC12, TTL, TTLL12, TTPAL, TTYH3, TUBA1B, TUBA1C, TUBB4B, TXN2, U2AF1, UBB, UBC, UBFD1, UBR4, UGCG, UNC5CL, USP37, USP45, VARS1, VCP, VMP1, VSIG10, WRNIP1, XPR1, YEATS4, YIPF2, YTHDF1, ZBED1, ZBTB22, ZBTB45, ZC3H7B, ZFAND3, ZFHX4, ZFP36L2, ZMAT3, ZMAT5, ZNF107, ZNF117, ZNF121, ZNF138, ZNF141, ZNF20, ZNF219, ZNF253, ZNF254, ZNF266, ZNF267, ZNF268, ZNF394, ZNF440, ZNF493, ZNF514, ZNF594, ZNF621, ZNF667, ZNF669, ZNF703, ZNF708, ZNF724, ZNF732, ZNF777, ZNF780B, ZNF791, ZNF844, ZNF878, ZNF91, ZNF92, ZNF99

Column: Table_3.xlsx-Validated-Tarbase_miRWalk-Unnamed_2
Caption: using both predicted and validated targets (Supplementary Table 2 for up-regulated and Supplementary Table **3**)  Click here for additional data file
Genes (121): ABCG2, ABT1, ADGRL1, ADNP, AEBP2, ALDH1B1, ANGEL1, APP, ARHGEF2, ARHGEF25, ARL6IP1, ATRAID, BACE1, BAZ2A, BCOR, BSG, BTBD10, BTG3, C6orf47, CBX4, CBX6, CD44, CDC42EP1, CEP164, CLXN, COPS3, COPS6, DCDC2, DDX56, DIAPH1, DNAJA3, DYNLL1, EHHADH, ETV3, EWSR1, EZR, FGF3, FKBP4, FKBP5, GCN1, GDI2, GMEB2, GMPPB, GTPBP2, H2AC11, H2AX, H4C15, H4C4, HIF1AN, HMGB1, HNRNPF, HNRNPK, HNRNPL, HSDL2, HSPA1B, INKA2, IRAK1, IVNS1ABP, KATNB1, KCNK6, LENG9, LPCAT3, MAP4, MED13L, MED18, MKI67, MMP16, MRFAP1, MTFP1, NDUFA1, NDUFV3, NSUN7, NUP214, ORMDL1, OTUD5, PIKFYVE, PKM, POLR2I, POLR3G, POM121, PTPRJ, RAD51, RALGAPB, RCBTB1, RNASEH2B, RPL36A, RPL5, RPS2, RPS9, RRP12, SCAMP2, SCD, SERBP1, SFRP1, SKA1, SLC25A40, SLC25A44, SLC7A1, SLX4, SMARCE1, SMC1A, SNAPIN, SNX12, SPEN, SPINT3, STT3A, SYNE3, SZRD1, TCERG1, TMEM33, TMOD3, TOMM40, TYW3, UBE2O, UBTF, UGCG, UNK, VPS28, VPS53, VWA5A, YWHAQ
